Paper: PMC9347098
Gene lists read by software from the paper's tables and supplementary files (Rummagene). Names were converted to human gene symbols, whatever the organism studied; row order is not kept.

Column: 12906_2022_Article_3686.nxml--Unnamed_3
Caption: from Li and Clercq [6] and Wu et al. [5] in 2020. There were 8**1**  List of potential protein target related to COVID-19ProteinACE2AKTDHODHPPIASEIL-6
Genes (9): AKT1, ACE2, FKBP5, PPIA, TBXAS1, PPIG, PPIB, PPIC, PPIH
